Paper: PMC11867639
Gene lists read by software from the paper's tables and supplementary files (Rummagene). Names were converted to human gene symbols, whatever the organism studied; row order is not kept.

Column: jin-2025-0017-0001-543633.nxml-Table_2-Gene
Genes (5): IFIT2 STAT1 IFIT1 MX1 GAPDH
